Gene lists read by software from the paper's tables and supplementary files (Rummagene). Names were converted to human gene symbols, whatever the organism studied; row order is not kept.

Genes (9): PMPCB MIP SPG7 YME1L1 OMA1 PARL IMMP1L ATP23 XPNPEP3
Column: fpls-13-824080.nxml--Unnamed_4
Caption: ATP-independent (Janska et al., 2010). Members of processing peptidases are present in both groups (**Table 2**)  Mitochondrial proteases involved in limited proteolysis and their substrates in yeast, mammalian, and plant mitochondriaSubunitsPMPCBPMPCAXPNPEP3MIPIMMP1LIMMP2LATP23PARLSPG7AFG3L2YME1L1OMA1

Paper: PMC8847149
